Source: Rummagene, which extracts columns of genes from supplementary tables. Genes are given as human symbols even where the study used another organism, and not in the table's order.

Genes (19): RAD50 BRCA1 CDC25A HDAC9 MYC ANXA1 TNFRSF21 TNFRSF12A CCNE1 PARP1 DUSP1 GAPDH CCNE2 SPC25 CCND1 PCNA ATR TXNIP CDC7
Column: v1.xml-Table_1-Symbol

Genes (99): TGFB2 CHTF8 SESN2 PIM1 PAWR AHR ATR RASA1 CBX4 APPL2 MYC CDK6 FOXO3 NAIP TIMP3 NAE1 NUPR1 ERN1 DDIT3 DOCK1 TXNIP ANXA1 BRCA1 DDIT4 RAD50 GADD45G UBE4B MXD1 SPC25 GADD45B ZNF443 CCNF TNFRSF21 KIF11 CDC25A PHLDA1 RRAGC PARP1 CCNE2 NAMPT TNFRSF12A MAEA TRIB1 UNC5C TIPIN DIDO1 HMOX1 VEGFA TXNRD1 AREG HSPA1A CDK7 KLF11 MAFG ZMYND11 SQSTM1 CCND1 CDC123 MAGEH1 DSCC1 CDC26 API5 STK17A TRIB3 DUSP1 SIAH1 DAPK3 MSH2 RIPK1 SERTAD1 NFKBIA E2F2 KLF5 HDAC1 TP53 CDC7 PCNA TNFAIP3 KLF4 HBP1 KLF10 CCNG2 ASNS EXT1 GADD45A CDKN1A CEBPB WEE1 KITLG E2F8 OSR2 CCNE1 UTP11 CCN1 CDC16 SKP2 HELLS DLG1 RBL1
Column: v1.xml-Table_2-Gene_name

Paper: PMC3769174
